Paper: PMC6060164
Source: Rummagene, which extracts columns of genes from supplementary tables. Genes are given as human symbols even where the study used another organism, and not in the table's order.

Column: 41598_2018_29237_MOESM1_ESM.xlsx-Tissue_specific_genelist-Symbol
Caption: no TEGs were obtained from the lungs, kidneys, or colon (Fig. 2A, Supplementary Table **S1**)  Table S1
Genes (300): SPRR2D SERPINA4 CFHR1 MRAP SLC27A5 SERPINA1 FGF21 SPRR2B AMDHD1 POTEG ZCCHC12 SPP2 AQP9 CSN1S1 TNNI2 SLC17A2 TCF23 SAA2 CCL16 SAA4 F13B MSMB PLGLB2 SLC10A1 NKX3-1 CNDP1 CYP2C8 CPN1 INHBC KRT75 ONECUT1 SLCO1B3 KLK2 TARP AKR1D1 LBP SDS PROC POTEH CRP ITIH2 ZG16B TRARG1 CPN2 OXTR SPINK2 ATP2A1 MUCL1 ADH1A C9 APOC3 CYP7A1 CPS1 CA5A PRAMEF10 HEPHL1 CYP1A2 FGA FMO3 HSD11B1 TMEFF2 AGXT TMPRSS15 TF LCE3D ASGR1 SLC22A10 AQP10 GC PRR4 NEFH TBX22 OBP2A RPL21 KRT36 GCKR OTOS APOA4 SLC25A47 CFHR3 MAT1A CYP4A22 KRT6C CYP2B6 KLKB1 ITIH4 KLK4 SAA1 CYP4Z1 C8A HABP2 ASGR2 GNMT SLC6A1 HGFAC PON1 SERPIND1 PGA3 CYP2D7 GLRA3 ACOT12 TFR2 RTP3 SLC38A3 SERPINF2 CYP4F8 MASP2 TPO BPIFC IGFBP1 AFM C4BPB KRT6B KLK3 ORM1 RPTN MYBPH APOB PGA4 HAMP LCE3E CD5L PATE1 TG UROC1 C8B LGALS12 CYP2E1 HP CPB2 PZP CFHR4 CYP3A43 TCAP EDDM3A SLC13A5 CYP3A4 PATE4 REG3A APOC4 HRG KRT84 SEMG2 TBX20 PATE2 ITIH1 SLC38A4 ATP4A RPL3L TMEM114 TCERG1L MYF6 F7 LMAN1L TYR CP RBP2 UGT1A4 FGL1 HAL AGT KRT16 UGT2B4 FGG BAAT SPRR2E LCE3A OR51E2 UPK2 USH2A SLC2A2 SHBG NR1I3 IL36G FETUB LEAP2 F9 RAG2 INS-IGF2 CHRNA2 ADH4 KLHL40 APOA1 PGLYRP2 SERPINC1 GBP7 HPR ORM2 C8G APOC2 APOA5 CYP2D6 CLEC1B MYH2 AHSG TMPRSS6 LECT2 SERPINA6 SCGB2A2 APCS CFHR2 RBP4 SLC22A25 TTR FOXL2 TTC36 SERPINA10 CKM GDF2 SP8 ACP3 CYP8B1 LEFTY2 SOX3 RGS8 TNNT1 CFHR5 HAO1 SPRR2G CYP2A6 TAT FCN2 ALB S100G IL27 HSD17B13 MYH1 TRH SLC22A1 APOH CYP2C9 RLN1 TSHR APOA2 ARG1 AMBP SERPINA7 LEP ABCB11 VTN ITIH3 MYBPC2 SERPINA11 RSPH6A CCL25 CHRND HPX SULT2A1 CPLX3 GIP AKR1C4 MMP26 ADIPOQ A1BG ARID3C ANKRD30A MT1B INHBE PAQR9 MLN TNNT3 CPNE4 F2 SEMG1 C6 GYS2 APOC1 ABCB4 CLEC4G CYP2A7 PLIN1 TGM4 APOF LIPF RDH16 SELENOV SPRR2F ANGPTL3 S100A7 CALML6 PABPC1L2B SLCO1B1 MYOG LPA S100A7A SLC22A9 RFPL2 SLC26A4 OIT3 FOXL2NB MBL2 TDO2 KCNIP2 PLG MUC7 F12 UGT2B10 UGT1A3 CYP3A7 FGB
